Source: Rummagene, which extracts columns of genes from supplementary tables. Genes are given as human symbols even where the study used another organism, and not in the table's order.

Genes (38): ABL2, ACTA2, ACTBL2, ACTG1, ACTG2, ACTR2, AKAP8, AKT2, ANKS4B, ARPC1B, ARPC2, ARPC4, ARPC5, ATP5MG, AURKC, BAG1, CALM1, CALM2, CALM3, CAMK1D, CAPZA1, CAPZA2, CAPZB, CASP8, CCDC43, CCL21, CD2BP2, CDC25A, CDC42EP3, CEP72, CFAP20, CHERP, CLTC, CMAS, CSE1L, MPC2, MRNIP, RBIS
Column: peerj-03-778-s002.docx-0-ABL1
Caption: 1 publication and with different experimental techniques. Interactors annotated only once are detailed in **Table S2**  LRRK2 interactors annotated 1 time onlyIt contains details regarding the 207 LRRK2 interactors that were annotated 1 time only  Click here for additional data file

Genes (35): CPTP, CWC15, CXCL11, DAPK1, DAPP1, DBF4B, DBN1, DFFB, DNAJA1, DPYSL3, DUX3, DYNC1H1, EEF1A1, EEF1A2, EFHD2, ENKUR, EOGT, EPS8L2, ERG, ETV5, FAAP24, FADD, FAM107A, FAM47B, FIS1, FZD5, GEMIN8, GIMAP8, GNA12, GNA13, GNAI2, GPBP1L1, H3-3A, H3C1, HMGN2
Column: peerj-03-778-s002.docx-0-CUEDC1

Genes (37): HOGA1, HSPA4, HSPA9, HSPD1, IQGAP1, IRAK1BP1, IRS1, L3MBTL3, LDHB, LGALS8, LIMA1, LIMS2, MAP2K4, MAPK8IP2, MDN1, MKNK2, MLLT3, MPRIP, MRGBP, MTA1, MYL12B, MYL6, MYO1B, MYO1C, MYO1F, NDUFAF7, NFATC2, NKRF, NSL1, NUP133, PADI4, PDCD4, PLEC, PLK1, POLE, PPP1R12A, PRKN
Column: peerj-03-778-s002.docx-0-HMMR

Genes (33): OBI1, PPP2R1A, PRKACA, PRKCZ, PSMD11, PSMG1, PTPN23, RAB11FIP2, RAI14, RALYL, RBBP8, RGS1, RHNO1, RHOA, RIPK1, RIPK2, RPAP3, RPL13, RPL14, RPL17, RPL21, RPL30, RPL34, RPL39, RPS11, RPS13, RPS15, RPS16, RPS18, RPS2, RPS20, RPS23, RPS27
Column: peerj-03-778-s002.docx-0-PPP1R8

Genes (38): CIMIP4, PPP4R3A, RPS8, SCFD1, SFN, SH3GL1, SH3GL2, SH3GL3, SLC25A4, SLC25A5, SLC25A6, SNX9, SP100, SPATA24, STAC, STIP1, STK24, STK25, STK3, STK33, STK40, STRBP, SUDS3, TAF7L, TAOK3, TCF25, TMOD3, TNPO1, TOR1AIP2, TP53TG3, TPM2, TPM3, TRADD, TRAF2, TRIB2, TTK, TUBB1, TUBB2A
Column: peerj-03-778-s002.docx-0-RPS3

Genes (11): PYM1, TUBB3, TUBB4B, TUBB6, UFD1, VASH2, WIPF1, XIRP2, ZFAND5, ZSCAN26, ZZZ3
Column: peerj-03-778-s002.docx-0-TUBB2B

Genes (11): AKT1, GAK, GSK3B, LRRK1, MAP2K3, MAP2K6, MAP2K7, MATK, NEK1, PAK6, PRKDC
Column: peerj-03-778-s005.docx-0-Kinases_in_the_LRRK2_interactome
Caption: was however impossible to predict from this analysis whether the 11 LRRK2 associated kinases (**Table S5**)  Kinases in the LRRK2 interactomeIt contains specifications regarding the kinases in the LRRK2 interactome. Details are from the UniProt database (downloaded on the 9th January 2015)  Click here for additional data file

Genes (10): CDC37, HSP90AA1, HSP90AB1, MSN, YWHAB, YWHAE, YWHAG, YWHAH, YWHAQ, YWHAZ
Column: peerj-03-778-s001.docx-4-Protein
Caption: necessary (details of these 6 problematic records and how they were merged are in **Table S1**)  Merging of 6 problematic recordsIt contains details regarding the merging of 6 problematic records duplicated differently between the BioGRID and IntAct repositories. Annotations in white has been kept in the final record moved into the merged dataset, annotations in red has been removed. (A).Rationale: (i) Protein Kinase Assay = Biochemical Activity (one of the redundant entries has been removed); (ii) Affinity Capture-Western (BioGRID) is split in Pull Down and Anti-tag Coimmunoprecipitation in IntAct, following the rule of keeping the record with maximum number of annotations, the record in IntAct has been preferred over the one in BioGRID. (B). Rationale: (i) Protein Kinase Assay = Biochemical Activity (one of the redundant entries has been removed). (C). Rationale: (i) Affinity Capture-Western = Affinity Chromatography Technology (one of the redundant entries has been removed). (D).Rationale : (i) Affinity Capture-Western = Anti-tag Coimmunoprecipitation (one of the redundant entries has been removed). (E). Rationale: (i) Affinity Capture-Western/MS = Pull Down (one of the redundant entries has been removed). (F). Rationale: Merged  Click here for additional data file

Paper: PMC4338795
